Paper: PMC8960170
Source: Rummagene, which extracts columns of genes from supplementary tables. Genes are given as human symbols even where the study used another organism, and not in the table's order.

Column: Table_2.xlsx-TCGA-DEGs-id
Caption: regression analysis. The GSVA scores, clustering information, and differential analysis results were provided ( **Supplementary Table 2**)  The GSVA scores, clustering information and differentially analysis results of the TCGA and ICGC cohorts  Click here for additional data file
Genes (370): MARCKS, PRIM1, RFC2, MYBL2, STIL, KIF11, ITIH1, SERPING1, CBX3, MCM2, FETUB, EPHX1, PA2G4, SOAT2, G6PC1, PRKDC, TROAP, INSIG1, G6PD, APOA1, INCENP, ACSL1, GSTZ1, E2F1, SORD, ALDH3A1, CYP4F2, NUSAP1, CDK1, RAD54L, GINS1, RFC4, AOX1, KIF2C, TK1, CHEK1, PBK, MELK, CYP39A1, CPB2, POLA2, BLVRA, PLG, S100A13, MEP1A, APOC1, CDC7, MT2A, PLK4, NAP1L1, PYCR1, ALAS1, PSMD1, FMO3, USP1, SPC24, RBP4, ABCA6, RNASEH2A, YWHAZ, RRM2, ARFGAP1, DECR1, TIMELESS, KHSRP, CCNF, ACSL4, SERPINC1, SLC27A5, PHGDH, KIF4A, EXO1, HNRNPA1, HAO1, IGFBP1, BUB1B, SNRPD2, RRM1, AGXT, CCNA2, CENPA, MXD3, TOMM40, TFRC, PEX11G, SPINT2, CYP4A11, MCM3, NEK2, TUBG1, CDC45, CKS2, RAN, DCXR, CDK2, DBF4, UCK2, NCAPD2, STX3, DCTPP1, DSCC1, SSRP1, CDC25A, KPNB1, APOC3, UNG, PRIM2, PSMB2, KLKB1, NASP, SHMT1, MBL2, CSE1L, NCAPH2, CYP1A1, SNRPG, EPHX2, SFPQ, RFC3, SLC2A1, RPLP0, CES1, ECHS1, CCT2, SLC6A12, CAD, SNRPD1, LCAT, TCF19, CDC25B, VWF, IL4I1, SERPINH1, CYP17A1, ETFDH, HMGA1, HRG, NPM1, PPM1G, DLGAP5, SNRPA, MMP14, GRHPR, HADH, RPS5, MSH2, FADS1, RAP1GAP, YWHAQ, PC, CFH, FBLN1, GLUL, PLOD2, AQP9, CYP2E1, HMGB2, SMOX, BIRC5, MCM6, SCP2, F2, LDHA, CDKN2A, RFC5, HSD17B6, RACGAP1, SLC46A3, CDO1, E2F8, ARG1, ORC6, H2AX, DTYMK, UBE2C, SNRPA1, ANG, CANT1, ACSS1, PSIP1, SAC3D1, KPNA2, ADH1C, GMPS, RAD21, HELLS, SET, CYP27A1, SUCLG2, TRIP13, FMO1, RBL1, NDC80, SNRPB, PNP, C8B, KIF18B, S100A10, AKR1D1, RAD51, ALDH8A1, CHAF1A, CYB5A, CFI, ENPEP, HMGCL, DEK, HAO2, F11, CDKN3, ATAD2, CCNB2, AURKA, ABCA8, GABARAPL1, CYP1A2, TRIB3, FGA, DONSON, POLD1, F13B, CENPF, QDPR, UBE2T, BUB1, MMP9, ADD3, STIP1, MASP2, RPS3, TACC3, PDK4, AR, RDH16, LEAP2, SPAG5, ACSL5, TES, PCNA, FBP1, ANGPTL3, LSM2, ENO1, HSD17B4, MMP1, SMC4, SRPRB, CTSO, TDO2, CDC20, TMEM97, SLC38A1, FGG, FBL, LIG1, REEP6, F9, TTR, GPD1, HSD11B1, DDAH2, H2AZ1, LBR, ILF2, DNMT1, POR, EZH2, PTTG1, TRIM28, CDC6, FEN1, MMP11, EHHADH, CTH, ASL, TAT, NUP107, AURKB, RGN, BBOX1, RPS10, PSMC3IP, ESPL1, MAD2L1, NR1I2, ASF1A, C9, EGLN3, UBA2, C8G, PROC, ACSM1, KIF15, DDX39A, ZWINT, TTK, ENO2, DEPDC1, AMACR, CDCA8, PIPOX, SLBP, TPX2, HMGCS2, CAT, ALDH2, TTPA, TFDP1, TOP2A, SLC1A5, HMGN2, SULT1B1, FUS, ACOX2, CACYBP, HGFAC, CTSC, CYP8B1, HNRNPA3, STMN1, TYMS, CKS1B, HMMR, CDK4, UPB1, ALDOA, GNMT, CDCA3, TMEM176B, RAD51AP1, IFIT1, TMPO, CCT6A, RANBP1, CYP7A1, TRAIP, CDKN2C, F12, MMP7, C1S, UBE2S, GINS2, CYP4A22, SLC22A1, PROZ, BRCA1, CHEK2, CCT5, NOP56, SMC2, MCM5, ASNS, CBX1, MKI67, CCNE1, CBR1, CENPE, ACADL, C1R, SLC27A2, C8A, MTHFD1, ANP32E, ILF3, FBXO5, TMPRSS6, TUBB, SQLE, CYP2J2, GCDH

Column: Table_2.xlsx-ICGC-DEGs-id
Genes (565): SLC6A6, RAP1GAP, DKC1, SLC27A5, MELK, STIP1, RPS6, C3, RPA2, ALDH3A1, ANG, GOT1, HGFAC, F9, PPP1R15A, ACSM3, PNP, FGA, LSM7, CFH, SRM, UPP1, HAO1, HNRNPR, ABCA6, GOT2, MIF, SPAG5, TDO2, PDIA6, MAOA, RFC3, CTH, CKS1B, MMP9, FABP1, LCAT, ZWINT, TUBA4A, FBLN1, XDH, EGLN3, DMD, PCBD1, DIAPH3, DEPDC1, ESPL1, C8G, EPHX1, ALDH8A1, RPL18, NR1H4, FBL, POLA1, S100A10, CCL25, LDHA, SLC38A1, CDC7, G0S2, GLA, BCKDHB, PLK4, TMPRSS6, POLE3, SORD, EPHX2, TUBB, AURKA, KIF15, CSTF2, RFC2, SMOX, CDKN3, RFC5, PYCR1, TCF19, ECHS1, TLE3, TTR, PHYH, HMGN2, CSAD, AMACR, PTTG1, PGD, PLG, KIF2C, PC, CCNB2, G6PC1, NUP107, ALAS1, TFRC, CPB2, GLRX, CDC20, GCDH, GINS1, ALDOA, CDCA8, CDCA3, E2F1, VBP1, MASP2, YWHAH, PABPC1, SERPING1, TAT, SLC46A3, CYP1A2, C8A, HDAC2, SLC1A5, CDC25A, AKR1D1, SERPINH1, ACSL5, FGG, CPN1, GC, LONP2, EEF1B2, DHX15, CXCR4, TIMELESS, DIO1, PGRMC1, DDAH2, GPD2, CTSH, PPARA, HAO2, RPS2, HDDC2, FMO3, TES, EIF4A3, TYMS, C2, SLC23A1, THBS1, CYB5A, MTF2, F3, SMC3, APOC1, SERPINC1, TGFB1, MCM5, SLBP, POR, EZH2, ACOX1, LSM4, CDKN2C, BLVRB, REEP6, ANGPTL3, SMS, INSIG1, GINS4, GLUL, CTSK, ITIH4, E2F8, CYP4A22, SNRPD2, CHAF1A, MMP1, ACOX2, MBL2, SPC24, SNRPA1, DPP4, BPHL, QDPR, CENPA, TTPA, GCKR, APOC3, RAC1, ECI2, DHRS1, RPA1, PA2G4, CPT2, PLOD2, SNRPD1, UBA2, TUBG1, AR, HIF1A, YWHAQ, LSM2, CKS2, FUS, DDX39A, SRD5A1, PIPOX, FADS1, TARBP2, SLC37A4, NUCLEOLIN, SLC27A2, GAPDH, IMPDH2, SAR1B, CYP39A1, CCNE1, MEP1A, F11, RPS5, DLGAP5, HPN, SERPINA1, PROZ, MCM6, CFI, GINS3, BUB1B, MSH2, TOMM40, DNMT1, CTSE, F10, DGUOK, TRAIP, YKT6, RAD21, SLC35D1, CBX5, RALA, BTG2, TRIP13, ITGB2, KIF5B, IFIT1, CDA, CLU, CTSC, KPNA2, GDA, C9, CYP4A11, SSB, SET, LEAP2, SUCLG2, CCT2, UCK2, PABPC4, TAF6, ALDH18A1, KLKB1, TIMP1, PECR, OLR1, PDK4, TFDP1, RAD51AP1, F2, YWHAZ, APOE, SLC7A1, EFNA5, CETN2, HMGB2, NCAPD2, NDRG2, VPS37B, KPNB1, SULT1B1, FBXO5, EHHADH, ACSL4, PTGES, EIF3B, RGN, MTHFD1, EIF3D, NCBP2, KDELR3, TM7SF2, PFKM, ENPEP, ILF2, GINS2, LIG1, ILF3, SLC22A1, ADSL, USP1, PRSS23, ALAD, DDIT4, NR0B2, HSD17B6, EXO1, CDK4, CENPF, HNRNPA3, CDC45, UBE2C, ENO2, DTYMK, GNMT, CACYBP, ANXA1, ALDH1A1, PROC, DEK, DSCC1, NASP, RNPS1, MMP11, ARPC5L, MTHFD2, ASL, HSD17B4, VTN, ENTPD5, MT2A, GSTK1, CDC6, CTSO, CDKN2A, GMPS, FH, UBE2T, ITPA, ACTR3, SPINT2, NQO1, ATF5, PSMB2, TRIM28, RAD51, SPARC, PRIM1, WDR1, CIT, ADAM9, CDK1, SLC12A2, GNB2, TGFB2, CCT4, KIF4A, CAT, SRPRB, SCP2, BUB1, SLC23A2, GPD1, NEK2, PAPSS2, CANT1, TMEM176B, KHSRP, PEX11G, CSE1L, PXMP2, ALDH3A2, HSDL2, F12, NPC1, STMN1, DDC, AOX1, PLAU, CBX1, RRM1, PBK, GABARAPL1, TTK, BCAM, IGFBP1, ACLY, NAP1L1, KIF18B, ABCC2, MKI67, PPM1G, MMP2, BIRC5, RAD54L, BBOX1, ETFDH, CBX3, ACSM1, CYP2J2, RPS3, CCT5, FAH, ABCA9, CYP1A1, ACSL1, DBF4, FEN1, HMMR, POLD1, ACAA1, PCNA, TROAP, STX3, UPB1, ACAA2, NUP205, NUSAP1, HNF4A, M6PR, FMO1, SERPINA6, RRM2, DCXR, IARS1, ABCG8, ESR1, GCH1, S100A13, NDC80, CDK2, GSTO1, PSMD1, UBE2S, RIT1, ABCA8, AQP7, SSRP1, MYBL2, MMP14, RNASEH2A, NR1I2, CNOT6, CYP17A1, HADH, AGXT, RBP4, ACADM, SOD1, SFPQ, SNRPA, POLA2, CENPE, PRMT5, HRG, RPLP0, CYP2S1, SNRPG, G6PD, APOA1, CDO1, TACC3, APEX1, ACSS1, MARCKS, HK2, SLC2A1, CYP27A1, WARS1, TK1, INCENP, ENO1, RANBP1, CYP2E1, H2AZ1, AURKB, RDH16, PROS1, ABHD6, NT5C, MST1, POLD3, DCTPP1, SHMT1, SLC35B2, MCM2, ADD3, HMGCL, CYP7A1, H2AZ2, FBP1, HELLS, STIL, POLR2G, POLE4, MAD2L1, LGALS1, TPX2, ODC1, ITGA2, SLC6A12, CYP8B1, CYP4F2, SMC4, KIF11, BLVRA, ITIH1, HSD11B1, E2F4, PEMT, CDC25B, BRCA1, ARG1, APOC2, HMGCS2, HMGA1, C8B, CCNA2, NME1, SNRPB, ASNS, C1S, CFB, COMP, ISOC1, MCM3, MMP7, CBR1, TOP2A, C1R, PTGR1, REG1A, GRHPR, CES1, SNRPB2, RAN, EEF1E1, F13B, IGF1, PRKDC, AQP9, CCNF, SMARCC1, PRIM2, RPS10, NAA38, ADH1C, CCT6A, SLC7A5, DECR1, HNRNPA1, RFC4, ALDH2, ASF1A, NPM1, RACGAP1, CAD, AKR1C2, H2AX, IGFBP4, ACADL, CYP2C18, FETUB, SMC2, AMD1, ABL1, SLC67A1, MMP10, PTGDS, ORC6, CHEK1, TF, NOP56
